Paper: PMC13521007 (part 1 of 2)
Source: Rummagene, which extracts columns of genes from supplementary tables. Genes are given as human symbols even where the study used another organism, and not in the table's order.

Column: v1.xml-Table_1-host_gene
Genes (9): FDFT1, SVIL, EPB41L3, LMO7, ATP13A3, TLL1, CBFB, GIPC2, MSMO1

Column: mmc2.xlsx-Table_S6-Unnamed_1
Genes (1007): TMEM268, FGFR1, PTGER4, PHF19, ZPBP, NES, CLSTN2, TNNT2, SAMHD1, ALOX5AP, METTL25B, GATA2, WNT11, KIF2C, ADPRHL1, AGTR2, MID2, LGMN, CFAP70, CXCL14, PDE6D, GPR50, USB1, TSPO2, NHP2, B4GALNT3, INPP5D, CACNB2, OAF, BCL2L14, SSH2, CDCP1, SELE, PCNA, CLEC3A, TDP1, SYN3, POP5, AK1, LYAR, FHL2, CNKSR2, PAMR1, CTNS, SMIM18, TMOD4, PDLIM3, KDR, ENPP6, GRIN3B, PASK, WNT4, BOC, MOXD1, GPRC5C, STK32A, ARRDC2, ABCC9, POLR2D, NTN3, GPR20, EMP1, OIT3, NTRK3, RANGAP1, ADRA1B, DACH1, PRR11, TXNIP, ADAMTS8, GTSE1, SH2D2A, RPUSD3, SCEL, FOXS1, TNFAIP2, EEPD1, LACC1, ACTL6A, BST1, COLQ, TTLL9, PODN, NUSAP1, ARHGAP32, PA2G4, PAK1, BANK1, FOSB, NEGR1, WDR74, WSCD1, EPHA4, VSNL1, NR4A2, CNTF, FOS, GMIP, DMC1, RHAG, THSD7B, BCAS1, ID4, AURKA, ANO4, RWDD3, NCAPG, PPP1R1C, LRRC38, IFT57, SEC61A1, PLPP7, NINJ2, FGL2, ABCB5, TCEA3, BICRA, PTX3, TTC9, MIS12, PPFIBP2, CDKN3, CCN1, CD55, SCNN1G, SLC27A6, PROKR1, PCDH12, GSG1, XKRX, RIMBP2, TMEM150A, CERS4, COL27A1, DBI, FRMPD3, CASQ2, MMS22L, GFRA1, SCARF1, QPCT, RPA3, KCNK18, SEMA7A, BMP3, NPTX2, DNAH5, RND2, GABRB3, KCNK9, GABRP, RFC4, BAHCC1, B3GAT1, COL6A6, TTC27, ADPRH, MAD2L1BP, CCDC85C, SLC2A6, IPCEF1, PMP22, C14orf132, CLDN1, MYO1F, PCDH1, SSTR2, ITGA8, SH3RF3, JAKMIP2, KCNA4, PNRC1, CHL1, SPON1, PLCD4, EVI2A, ADAMTS19, ATP6V1C2, SMIM5, VEPH1, MASTL, CENPA, TFEC, GINS2, PCP4, PLXNA2, MYF5, NT5E, PMAIP1, MGMT, TNFAIP3, DNASE2B, LHX6, MRPL32, MRNIP, COL21A1, ESCO2, EPN3, NSD1, CHODL, TP73, SPRY4, NOD1, PCOLCE2, TAFA2, DUSP3, CDC45, ROBO4, CENPK, TMEM233, MYLK4, NR1H4, ETNPPL, NUDT16L1, ACBD7, CSPG4, DOK5, ARSI, CNTNAP1, TNMD, WDR5, CDKN2C, SLC16A12, DCLK1, DNASE1L3, SNRNP40, COL4A5, MCM5, ACTA1, BARX2, RAD52, TRIP13, PRAG1, TRAF4, ALDOC, ATP6V0E1, PTK2B, CHCHD10, EXOC6B, SHE, SYTL5, CPZ, ADGRD2, RASGRF2, TINAG, GRAP, NR4A1, TOM1, GRP, TMEM82, RAB15, TM4SF19, DLEC1, TTN, GUSB, KCNA7, CD86, DDIT4, CDK2, GRN, RNF144B, NALCN, INHA, PIK3R1, MUC4, GAS6, MYL2, DHRS7C, MYB, IL10, ATF3, AKR1D1, ZRANB3, KCNJ8, TMEM120B, PLEK, CDH17, AIMP2, GADL1, NFAM1, COL23A1, ASB10, BEST3, MYBPC1, CCT2, PARP8, SPC25, ZNF366, COL10A1, BRCA1, RPS6KA1, PDGFB, CDCA8, TCIM, RAB17, CENPN, AP3M2, CLU, EEF1AKMT3, GDPD4, SDC4, NCAPH2, DCSTAMP, CNMD, SLITRK2, EPCAM, ANGPT4, MAPT, F7, SKA3, STAB1, DCAF13, CTNNBL1, NT5C1A, SLC35E4, TRABD2B, CCNB2, GSDMA, SLC12A7, SOX8, PARP1, IL2RG, FSIP1, RPA2, USP2, MCM3, CCDC137, HIF1A, KCTD8, VIT, NCDN, PCDH20, ERBB4, FGFR4, KIAA1210, SCD, TMEM182, ITGB6, CCR7, BCAS3, CTSA, SLCO2A1, RPA1, ZFAND2A, BGLAP, CLIC6, WNK4, BTBD6, CA4, CREM, CSRNP1, NDC1, FANCG, PPAT, TC2N, SERTM2, SHISA6, TGFBI, PAPPA2, SLC46A2, AGBL3, SNRPE, CD7, MYL10, NEB, SLC29A4, MTTP, KIAA1958, FGF1, ENPP1, MAP3K7CL, SPAG6, APLNR, EVI2B, AFAP1L1, CENPM, FAM20A, TUBB4B, KLHL40, GJA4, ANGPTL7, UNC45B, ZC2HC1A, MYADML2, PTPN6, TF, PLEKHN1, CAVIN4, PLPPR3, MILR1, ATP6V0D2, KCNH2, PRKAA2, ATP1B4, PERP, PHACTR1, MYO1D, DYDC1, DAB2IP, ITIH3, SEPTIN11, SLC15A2, FBXO47, NCS1, OMG, HSD17B2, RET, KCNJ11, IMP3, CXCR5, KCTD21, OSR2, TOPBP1, TBX5, LRP1B, KLF5, SCN4A, BACE2, OGN, MYO5C, BTK, ENKUR, MYLK2, MAT1A, CTSH, MAD2L1, METTL21C, SYT16, RUMY1, CNKSR1, THSD1, FRAS1, ATP2A3, MMRN2, CIB2, TUBB1, AMD1, KERA, HES1, TEK, MYF6, CDCA2, TECR, FREM1, TRPM1, PBK, GEMIN6, EPPK1, PLCE1, SLC35G1, METTL18, SLC25A15, DNAJC9, DTHD1, EPS8L3, SFR1, RRM1, HJV, TNNC1, CHTF8, ACAT2, SLC16A10, LITAF, ZWILCH, C1QTNF8, BUB1B, DMGDH, LOXL2, WNT16, FANCI, ASB18, COL25A1, TRIL, BNC1, HPSE, SYNPO2, RNLS, FANCE, MTBP, LVRN, CELSR1, APOA1, ASB16, KCNK2, HECW1, BUB1, GPD1, PHYHIPL, ZNF385B, AMIGO2, FOXD3, CRELD2, NPY2R, CBLN1, UNC80, TMEM116, SERP1, C1S, E2F7, DNER, STEAP1, BTG1, ANLN, DACT2, CCNB3, SYNM, ELOVL6, RAPGEF5, HSPD1, VIPR2, SLC9A3, PTPRT, GALR1, SLC22A3, CTSS, SLC5A6, AKIP1, LMO3, PLVAP, HS2ST1, RAD1, BIN2, SPP1, FSTL3, LIPG, P2RY8, DDO, PLXNA4, SLC13A5, BDKRB1, CORIN, DIPK2B, CCN2, COL26A1, VAT1L, ADORA2B, LRRC14B, MTSS2, SH3TC1, PRIM2, CENPQ, NR5A2, TMCC3, GALC, TMEM61, APOD, SLC4A1, KCNN1, ATIC, MOV10, SFRP1, LSMEM2, PLD6, SNU13, FUCA2, MAK, SCARA5, ANK2, RDH10, OSCP1, ADAMTSL2, GPR65, FBXL8, ALDH18A1, PTPRC, SYNPO2L, THBS4, LRTM2, ANK1, ORC6, CDK15, DLGAP5, LGALS3, CMPK2, DDC, CTPS1, SARDH, SFRP2, ADRB1, PTPRS, TIE1, CCDC86, THBS1, LY96, SEMA3B, KLHL4, EPB42, NRG1, TRIM63, HYI, UNC13D, PERM1, AGRN, HNRNPUL1, TTK, MAP7, PPP2R3B, VNN1, MLEC, MYH15, UTS2B, KIAA1217, TNNI1, RRM2, FANCL, CEP55, WFIKKN1, VSIG1, VRK1, FIBCD1, ACE, NCAPG2, MCAM, ANGPTL4, LPAR3, KSR1, TCP1, BORA, APOLD1, EMILIN3, KLHL34, FAM13A, GREB1, FREM2, TRH, BDH2, DKK2, CHRNA6, EEF1A2, COL22A1, SLX4IP, NIPAL4, CNTFR, PROM1, MAP7D2, SOCS1, CKS2, NUF2, EFHC2, MCM8, ADARB2, UNC79, GPR34, LAMB3, HAT1, IFI30, PPP1R27, GATM, MGST2, NPAS2, PDPN, DCLRE1B, PKIB, CMKLR1, GMPR, DNAH10, CACNA1H, WDR12, GPR17, SKP2, PCDH19, PCBD1, SLC12A5, RCSD1, IDH3A, FAM180B, SLC6A15, PIWIL2, ALAS1, SSTR4, MAP1LC3C, PHGDH, TSPAN10, HOXD10, BCL6, HYLS1, TMTC1, CLUL1, AFMID, MINDY4B, LAMA4, ATP6AP1, NRBP2, ADAMTSL1, EN1, LRR1, FST, HEY1, SPRY1, C1QB, LIMCH1, HACD1, KNSTRN, NUP43, UTP11, TMEM132D, FLT4, ST6GAL2, PCDH15, NCAM2, MARCO, GUCA1B, ITGB5, MATN2, MOGAT1, EFCAB5, BMPER, RGS2, GRIK1, SMTNL2, PPP1R17, ASB12, NEIL3, EXOSC1, PAICS, CPM, CCDC141, FABP3, MMP7, ADGRL4, SMYD2, SLC1A7, EDN1, COL1A2, CCNA2, RUSC2, MYO18B, SRCIN1, NALF1, TIMM8A, RAD18, PLP1, ANKRD34B, NIM1K, LIN54, PLA2G7, HYDIN, FHAD1, CACFD1, EGR3, MCF2, B3GNT4, MYMK, SEMA3G, MAST3, ALKAL2, UNC93B1, ABLIM3, NCF2, FSD2, MYBPC3, MYLK, SFXN2, PDE4C, HJURP, VWA3B, MYL4, KLHL30, NAALADL2, CDK1, CD34, ENO2, SRGAP2, LMOD2, RFC3, MCM7, MISP, NYX, CCT6A, MYL3, SASH3, NPR1, MSTN, TMEM108, LHFPL5, TWIST2, DYSF, BPI, TENM4, MCOLN3, CNTN4, KNTC1, TENT5B, CAPN3, CAPG, RFX3, CENPE, PPP1R12B, MUTYH, RTN1, PPARGC1A, S100Z, SNCA, NOTCH1, GNA14, CENPU, NLGN4X, NCF1, SLC26A11, MECR, CLGN, PTCH2, ZMYND12, GPNMB, NOCT, AQP4, CA9, CDH5, SEC61B, ZNRF2, DYNLT5, TEX30, OPN5, PRPH, IL6, SYCP2, NOS1AP, NUP93, CDCA7, PSMA3, CFAP99, KCNJ6, HMBS, DTL, GALM, ASS1, LAPTM5, ACTA2, HAS2, IGDCC4, LRIG1, CNN1, PBXIP1, ESAM, ASIC4, QTRT2, SLC1A6, RNASEL, IFT140, TTF2, IGF1, AQP1, SRXN1, CTSL, ASB15, MEF2C, PLCH1, FTH1, ECSCR, SYK, SMC2, MINAR1, DUT, ASB11, CFAP58, TMEM278, CFTR, CSF3R, RRP8, HAO2, FAP, ALDH9A1, SCARB1, PTGS2, PRDM16, KITLG, THOC3, SYTL1, ZBTB16, AFF3, FBXL22, KDF1, SLC38A3, SET, CSRP2, EGR2, GRB14, CEMIP, ACTC1, RNF170, LRRC75A, PCSK2, ADAP2, HMMR, FBXO40, ABCC4, TMEM140, RGS8, LCP2, CHAF1B, PI16, HPGD, ANKRD29, NOS3, TBC1D9, MYOZ3, ST14, AMH, RHNO1, POLR2H, SOX7, SOX18, LCP1, RASGRP3, FGF19, TAGAP, FANCF, RHOH, HCN1, FMOD, EMID1, ERCC6L, MAGOH, SLC4A4, DRD1, ASAH1, RAPGEF1, CTSC, TPM4, MEF2D, WNT2, MCM2, ANXA11, F13A1, ADRA2A, TSPAN8, HBEGF, PLN, BCO1, NPC2, HTATIP2, ADRA1D, MAP3K15, HOXC8, NECAB3, HFM1, KIF15, DLL4, PLPP6, RASSF2, STEAP3, AGBL1, PFKM, PAPLN, GAL3ST1, PLK1, C1QBP, CCNO, RASL11A, CENPL, B3GALNT2, NCOA2, SLC17A9, ANKRD1, CHEK2, INIP, PTPRB, CASP2, ATP2B2, RAC2, MYBPH, TMEM156, EGFL6, FILIP1, KCNJ10, P2RY13, GJC1, PCYT1B, NDC80, NIP7, ME1, COL20A1, SPNS2, NPR3, ITGB3BP, SYT17, GATD1, P2RY2, LUZP2, COL4A6, CRHBP, TSPAN13, RPF2, GRAMD1B, CAV3, WEE2, CX3CR1, ITGB2, PROB1, TNK2, LRRTM4, RFC2, LXN, PI15, SLC31A2, GJA5, SCIN, CCDC15, CENPH, DSCC1, POLE2, ERH, PGR, ZBTB40, CCL20, PCDH10, CLEC19A

Column: mmc3.xlsx-Table_S16-Unnamed_4
Genes (214): EGR2, LRRC75A, BDKRB1, CXCL14, HEY1, NYX, FGL2, ADAMTS19, COL4A5, SEMA3G, GALR1, GJC1, RET, EGFL6, PTGER4, APOLD1, AFF3, ANKRD34B, PTCH2, EMID1, BOC, CFTR, SPRY1, ADORA2B, WNT2, THBS1, CSRNP1, NPR1, NT5C1A, SLITRK2, BGLAP, NOS3, GPR20, SSTR4, PROM1, PTPRS, MYL2, MYF6, NPTX2, TENT5B, COL23A1, ADGRL4, NOTCH1, APLNR, CNMD, KDR, MYF5, TMTC1, HCN1, TRIL, ECSCR, EMILIN3, TEK, SLC38A3, DACT2, SCNN1G, ASIC4, SFRP1, MUC4, PCDH1, SYTL5, CREM, IL6, PIWIL2, FOXD3, CLDN1, COL21A1, CCN1, VWA3B, ZBTB16, BMP3, RAPGEF5, SH3TC1, GDPD4, COL10A1, OAF, NOCT, LRIG1, BTG1, PLP1, FGFR1, HNRNPUL1, MMRN2, KCNH2, CCN2, COL6A6, CNTNAP1, TGFBI, ANGPTL4, TIE1, FOXS1, RASGRF2, NPY2R, NR4A2, ZFAND2A, PCDH19, TNK2, EPB42, KERA, AGRN, NRBP2, CELSR1, NR5A2, SPNS2, FHAD1, CCR7, CD34, LUZP2, PCDH12, PCDH10, MINAR1, PROB1, WNK4, PLN, LRRTM4, DLL4, RHAG, PTPRB, WSCD1, EPPK1, SLCO2A1, SHISA6, NTN3, IGDCC4, NEGR1, GPR17, LIN54, ENPP1, MID2, RFX3, TMEM108, HES1, PERP, DIPK2B, PAPLN, ESAM, PLEKHN1, SFRP2, HAS2, ANGPT4, EMP1, ACE, GSG1, SLC35E4, MCF2, SEMA3B, SH3RF3, SHE, PCSK2, BAHCC1, ADRB1, GPR50, PI15, NSD1, LAMA4, BICRA, MCAM, TCIM, EPCAM, ROBO4, SYT17, SOX7, AMD1, EPHA4, ADAMTS8, NRG1, PRDM16, THSD7B, NCAM2, FSTL3, TC2N, NTRK3, ATP2B2, COL4A6, PMP22, PLCH1, KLHL4, ARSI, SCARF1, GATA2, TSPAN13, CSPG4, THSD1, SLC4A1, BARX2, LHX6, TNMD, THBS4, PLVAP, PIK3R1, SDC4, TRABD2B, FLT4, FMOD, RNF144B, AGTR2, HPGD, LHFPL5, HBEGF, SOX18, ZNF366, SPRY4, SOCS1, DAB2IP, KITLG, TMEM278, CNTN4, SLC16A10, MISP, AQP1, TMCC3, ARRDC2, NLGN4X, SYCP2

Column: mmc3.xlsx-Table_S17-Unnamed_4
Genes (190): ADAMTSL2, RWDD3, ASS1, QPCT, PLEK, RPS6KA1, CTSH, MYH15, FBXL8, PODN, CMPK2, OMG, TTC9, ADAP2, ITGB5, ALAS1, SYK, GPNMB, STEAP1, S100Z, CAPG, HECW1, CFAP99, ALDOC, NALF1, VIT, PGR, DUSP3, SMYD2, RAB17, RNF170, NFAM1, NAALADL2, SCEL, AKR1D1, LXN, EVI2B, SCARB1, DNER, SLC9A3, ASAH1, NCF2, GRIK1, HYI, MILR1, RNLS, FGF19, KDF1, ATP6V1C2, UNC93B1, ANO4, TMEM140, BANK1, DDO, SYTL1, LAPTM5, EN1, SLC1A6, TSPAN10, MOGAT1, SLC31A2, ZNRF2, CTSA, CTSC, SPON1, NCS1, GREB1, FUCA2, HOXD10, PCBD1, ITIH3, LGMN, MYMK, GSDMA, RAB15, MGMT, RNASEL, BACE2, NIM1K, OSCP1, GUSB, CTSS, VNN1, DBI, PLD6, PHGDH, BCO1, ANXA11, TFEC, ATP6V0E1, TEX30, CHCHD10, CDH17, GALC, LY96, BCL2L14, CLGN, KCTD21, TMEM156, ALDH9A1, IFT57, SLC26A11, HPSE, CLUL1, ADPRH, BST1, DCLK1, ST6GAL2, KCNK2, TECR, CTNS, ATP6V0D2, TOM1, EPS8L3, GRN, RAC2, MECR, ITGB2, ALDH18A1, PTK2B, RASSF2, SLC12A7, LGALS3, MAP1LC3C, MYO1D, WEE2, UNC13D, SASH3, MARCO, ANKRD29, FTH1, SCIN, BNC1, AGBL3, KIAA1210, FABP3, BIN2, TRPM1, NPC2, NOD1, MYO1F, PKIB, VAT1L, PTPN6, C1S, KCTD8, SCD, HOXC8, TBX5, PARP8, ZMYND12, ME1, LITAF, MYLK, ANKRD1, RND2, CDK15, GAS6, MGST2, ENO2, MCOLN3, CACFD1, CDCP1, NALCN, ATIC, PLA2G7, LCP2, GALM, SMIM18, SLC6A15, IFI30, MOV10, RTN1, TMEM268, PCYT1B, LCP1, C1QB, TAFA2, IL2RG, FAP, BDH2, MMP7, IFT140, BTK, GNA14, CTSL, HTATIP2, UNC79, TNFAIP2, AP3M2

Column: mmc4.xlsx-Table_S24-Unnamed_5
Genes (808): ARPP19, AP4E1, YEATS2, C1QTNF8, TMEM214, POFUT1, ANKRD9, MCMDC2, MYO9B, ENPP6, ATXN10, SNX7, PSEN2, JAM3, KDM2B, INO80D, NFATC2, EIF4G2, HMGCR, IFT22, PPIL2, SLC39A12, COQ2, MYO1C, CCDC146, DCTN6, KCNJ6, HOXA3, ASAP2, ENOX2, TBC1D2B, CCNL1, SYNPO, VWA3B, CDK1, SLC6A6, PTH1R, CEP89, IGSF10, LITAF, EPHA1, PURG, TPM1, PNPLA7, CFAP263, ARB2A, FKBP1A, FOXN1, RNPEPL1, NEK5, XKR6, LEPROTL1, GUCY2C, PRDM10, VAV2, EPHA7, SH2B2, ZIC4, CCDC57, IQSEC1, BDKRB1, OTOF, GNAS, CHST10, ARHGEF7, RPS19BP1, TNFAIP6, MRPL42, CREB3L1, AMER1, PAOX, AMMECR1L, REV3L, FZD8, XYLT2, AXIN1, TM9SF2, UBLCP1, CREBRF, CRTAM, CCNI2, RASGRF1, ITGB8, TOMM7, LRRC34, BTAF1, SET, NOL4L, HTR1E, IL16, RBL2, IDH3G, ZNF423, MDFIC2, GORASP2, FGFBP2, METTL21A, TIMP4, TFDP2, RIPOR1, PARP11, TENM2, ABHD13, SNX12, PPP1R7, CACNA2D1, ZC3H11A, ZDHHC21, ZBTB42, MSI1, ADTRP, DLGAP4, ADAM9, TNIP2, DHX32, ADAMTS1, ACTL6B, SH3GLB2, ODAD4, LAMP3, CCDC93, PHEX, STXBP4, ANKRD42, ANTXR2, EFCAB3, JADE1, MDGA2, SLC1A4, NCAPG2, GNG4, SLC12A1, AFG1L, BCL2L11, USP3, CREB1, CEBPZ, ASXL3, RUSC2, SLC35B1, KATNAL1, FOXD3, GTF2A1L, NR2C2, VWC2L, CDK18, IMPG2, CAVIN4, NPNT, CLCN1, PLXNB1, INSYN1, PHF2, NFXL1, PIK3C3, GGPS1, ITPRID2, MAP3K1, CAMSAP2, BRAT1, NSFL1C, ZNF185, MOSPD1, KDM3B, TGIF2, RUNX2, FHIT, ST6GALNAC2, TMPRSS9, NF1, HPRT1, DIMT1, ALG6, SLC26A5, MPZL3, TRPM1, LRATD2, DDT, LONRF3, ASB9, ITGA4, MICAL2, ADAMTS18, LTBP1, POLR2C, PHLPP1, IL15, GRAMD1B, NRXN3, DPM2, PTPRZ1, TP73, CARMIL2, ARHGEF38, SLC5A9, ABCB9, MDGA1, MYCT1, NPY5R, PTAFR, METAP1D, PLEKHA5, PRDM12, DHX57, PAPPA2, ARL6, PPP1R42, KPNB1, HEY2, BRDT, ST6GALNAC4, USP34, GSG1L, TMEM114, ZFAND6, STK32A, LRP8, AHCYL2, IPMK, ADCY1, CEP170, OGG1, BCO1, PDZK1IP1, ARHGEF5, EFHD1, KCNG1, GATA2, GAL, FGD5, UBXN7, UROC1, FZD3, OSBPL9, CFDP1, DNLZ, ZXDC, ST8SIA2, RNASEH2C, TOP1, POGLUT1, PTPRF, GRIN2C, ZFHX4, COL25A1, DBNDD2, VPS13D, API5, XPO4, ASCC3, ASCL2, PHB1, PSMG3, CACNA1H, FANCC, KCTD15, KIF4A, TSPO2, MED26, A2M, GAN, LINGO1, ACER1, SORBS2, CHRNG, PARD6B, STAT1, WDR11, NGFR, COPS2, GCN1, COG1, SON, KATNB1, OTP, RAD51C, TBX18, FGF19, MOB3B, UST, LINGO2, SERHL2, WDR59, RABGEF1, ZNF384, ANKIB1, PPP1R26, HTR4, GALM, NPHP1, LRR1, POLR2I, S1PR2, HIF1A, MBD5, RFX7, CEMIP, CCDC63, YAE1, TMEFF1, EEIG2, SCN4A, NPEPPS, CEP162, SALL4, RORA, GLI3, CD79B, HS3ST3A1, YIPF3, FBXW4, FBLIM1, CADPS, EDEM3, TMEM42, MICOS10, PI16, MBTPS2, ATP13A5, SLC20A2, TAS1R1, ADAM12, ERCC3, ARRDC4, SPPL2B, CASP10, ABCA12, MEAK7, DST, CFAP20DC, ATP5MG, HDAC4, ATP13A4, EXOC6, CRLF3, EHMT1, MMP11, AGO3, ABCC5, DACT2, COL6A1, APBA2, FN3K, FRY, STK17A, EIF1AD, BAP1, VWA5A, NEUROD6, NPY4R2, ZAR1, CAPN3, CCAR1, ARMC7, RPP40, TEAD1, MYBL1, ADCY2, KCNK17, DELE1, PCOLCE2, CLEC16A, ULK2, WDFY2, XRCC2, COL6A3, TM2D1, MAP2, NPY2R, CIAO2B, VLDLR, PPP1CC, ZCCHC10, PTPRA, MSRA, RHBDF1, MAU2, GATA3, ARHGEF33, C9orf72, SUCO, MASP2, CEP295, ESRRB, PCLO, RCAN3, HECTD4, PRSS12, STAT3, ZC3H15, NUP85, P4HA1, COMT, PRKD1, ST8SIA5, SYNPO2, PHF12, PAAF1, CEP126, STAT4, ADNP, HOXA10, SUSD2, PPP2R3B, DMXL2, YIPF4, LTO1, SLC38A2, GPHN, NOAZFP, COQ9, MAP3K3, PIDD1, BRD10, USP40, CRB1, CDCA7, TUT4, ANXA13, FSD2, WASL, MIGA1, PISD, EPM2A, C1QL2, GPR87, BMPR2, ZNF711, RPL6, UNC5D, SIL1, CAMK4, SDC2, C2CD2, DYDC1, PPA1, RBM17, RSAD1, MLKL, IFITM10, UBASH3B, ALDH1A2, UBAC2, SLC13A2, NEXN, GBE1, MECOM, PTPRS, GAS1, SHPRH, STRIP2, TRH, PRKCD, ZDHHC18, ST14, LYN, PA2G4, PPM1F, HNRNPAB, PROM1, GCC2, HYDIN, EML1, IFT81, KLHL14, ITCH, RNMT, TECTA, MKNK1, ABHD18, PPP2CB, COMMD1, CNOT4, GJC2, GDAP1, TRAPPC3, EIF4G3, VGLL4, DPP10, SPRED2, SRGAP3, GPNMB, DONSON, IFT56, PTPN1, GLCCI1, DRC11, TOMM5, KCNQ5, EXOSC10, TRABD2B, LRRC9, GGA1, DDX51, VGLL2, USP49, IGF2, SEC62, SLC30A4, COL1A2, ASXL2, NARS1, TCEANC, WDR45B, GATB, LRRN1, HAO1, TRIO, TMEM141, KLHL22, DRC7, OSBPL3, ALCAM, UCKL1, ROBO2, IPPK, SLC43A2, SACK1H, ZFAND3, RECQL, ADAMTS9, CCN3, VEZF1, NRP2, IFFO2, ETHE1, ANP32E, TDRD5, CFAP57, XIRP1, CCDC13, CNMD, HID1, BICDL1, MME, ABCC8, ZDHHC6, MTUS1, PNN, TP53I11, PALM, DOCK3, CPNE9, EXOC3L4, STK17B, COL1A1, HACD2, FRMPD1, SCG2, S1PR1, RBM44, ATP8B1, CCDC51, FGL1, FGD6, SLC35A3, PGPEP1L, ATP6V0E1, TAOK3, SBNO2, FLVCR1, DLG1, TTC7A, UNC13C, FBXL16, ZNF292, FGF1, CNOT1, LCP1, PGBD5, KMT2C, CACNB4, PDSS1, PRKAA2, VSIG4, RAI1, PGAP4, GRM7, MSH4, DPH5, ADAMTS17, FAM174B, SLC9A3, BRD9, AREG, RNF111, PAX3, SMTNL2, TNFSF10, ABCA4, RFX3, PHF5A, CAPN10, NCKAP5, ADAMTS5, DNAI4, WWOX, LIN7A, UNC50, CACNG4, RGS10, LHX6, SLIT3, TEKT2, NARF, KCNK10, NHS, PIGR, SELENON, DAPP1, SAR1B, CACNA2D4, PAPLN, SMARCD1, VSTM2B, SLC38A4, ALDH2, BAK1, KLHL8, DNM3, SETD1B, HSPBP1, HPSE, FNDC5, OSGIN2, TNFAIP1, FOXI3, ACSF2, CARD9, NTRK3, PDE7B, SEC23B, GEMIN5, ADAR, EDRF1, CD2, TMEM269, MYLK, PNPLA6, MYBPC3, MTFP1, APOBEC2, FRYL, SH3BP1, CPB1, JAKMIP2, HAND2, TTLL2, HOXA9, CCDC112, MSMO1, RPH3AL, JAG1, FGF4, RGS22, ICE2, TTC17, LIMA1, TRIM67, PLEKHH1, ANO6, HECTD2, KLF3, CUEDC2, ME3, MTX2, NUFIP2, TSPAN7, SPTBN1, CDHR1, SLC7A10, FLRT3, ARRDC1, CEP350, SMKR1, CNKSR2, CENPW, IL4I1, ENY2, DIPK1B, CTCF, ARSI, FRAS1, XPOT, THRB, MIPEP, SH3RF3, RGS3, CFAP47, LAMA3, ENSA, SLC4A4, EPAS1, SRP72, GPR35, MAPK8IP1, COL4A4, ATG4C, RELN, ARVCF, ITGA6, NCEH1, MAP1LC3B, THAP12, MCL1, ENTPD1, ARHGAP8, SC5D, MGLL, TMEM140, SORCS1, ESRRG, LNPEP, CLSTN2, SCFD1, PRKAG2, EBF2, ALG14, LMO4, NRG3, SSTR2, DUSP6, ACTR5, HELLS, NUAK1, RIPOR2, SKIC2, PHF21A, SH3TC2, CNTNAP5, FAT2, WNT2B, RTKN2, SLC7A9, HVCN1, CHEK2, SKI, PTPN2, NKTR, SEPHS1, LANCL1, GDF15, PWP1, PLIN1, ACTR8, SERPINH1, TMEM169, DISC1, KIF15, CDK6, ZYX, CEP85L, MYH11, CCDC87, UGGT1, ERGIC2, PIK3C2B, SAP18, MACROD2, HTR1F, TMX3, DDRGK1, SDHAF4, CSTF3, RMDN2, IL6, FAM135A, DOK2, AIDA, NUCB2, ZBTB21, PALMD, AGAP1, MYL10, ZCCHC2, HHAT, PSD, RMDN3, KANSL1L, GAB3, NUP155, PCNT, TET3, RCN1, IL10RA, MOCOS, GPT2, WNT8A, ATOSA, ENAH, MBP, OIP5, ZFYVE19, DBH, UNKL, PEX11A, ADGRD1, JHY, PHLPP2, PSMD12, LRP6, OTUD7B, CDC14B, KCNMB2, HACD3, RPS11, DENND6A, FXYD6
